Paper: PMC4141304
Source: Rummagene, which extracts columns of genes from supplementary tables. Genes are given as human symbols even where the study used another organism, and not in the table's order.

Column: onc2013573a.nxml--Symbol; onc2013573a.nxml--KMplot_com
Caption: clinical gene profiling data sets, identified as being regulated by RNF31 in MCF-7 cells (**Table 2**)  RNF31 expression correlates with expression of known ERα target genesAll samplesACEADAADORA1APOA1AREGAURKABTG2CCNG2CSF1RCYP1A1ESR1GJB2GREB1HMOX1IGFBP4KCNMA1PDZK1SGK3TFF1TGFB3ACE2ACPPCAV2CCNE1CD36CDKN1ACXCL1CXCL12CXCR4CXCR7CYP19A1CYP1B1EGFREGR3NR5A2PPARARELS100A8TRPV6WISP2
Genes (40): ACE, ACE2, ACKR3, ACP3, ADA, ADORA1, APOA1, AREG, AURKA, BTG2, CAV2, CCN5, CCNE1, CCNG2, CD36, CDKN1A, CSF1R, CXCL1, CXCL12, CXCR4, CYP19A1, CYP1A1, CYP1B1, EGFR, EGR3, ESR1, GJB2, GREB1, HMOX1, IGFBP4, KCNMA1, NR5A2, PDZK1, PPARA, REL, S100A8, SGK3, TFF1, TGFB3, TRPV6
